Paper: PMC12826731
Source: Rummagene, which extracts columns of genes from supplementary tables. Genes are given as human symbols even where the study used another organism, and not in the table's order.

Column: IEPI_18_2583893.nxml-Table_2-Gene
Genes (8): EBF4, MAGEE2, PIM1, SLC15A1, SLC60A2, SMARCD3, SRL, TCN2

Column: IEPI_18_2583893.nxml-Table_3-Gene
Genes (19): ACSL3, AFAP1L2, BANP, BIRC5, FADS2, FOXK1, KIF26A, MAPK8IP3, MGRN1, MYH10, NUP62, PIK3R6, PLPP3, QPRT, RBP1, RFTN1, SH3PXD2B, SREBF1, SRRM2

Column: IEPI_18_2583893.nxml-Table_4-Unnamed_2
Genes (6): EBF4, HIF3A, PDK4, PIM1, SOCS1, SREBF1
